Paper: PMC4615262
Gene lists read by software from the paper's tables and supplementary files (Rummagene). Names were converted to human gene symbols, whatever the organism studied; row order is not kept.

Column: NIHMS671673-supplement-7.docx-0-Genes
Caption: LightCycler 96. The 2−ΔΔCt method was used for analysis.59 Primer sequences are listed in **Table S2, supplementary information**
Genes (10): DNMT1 DNMT3A DNMT3B DNMT3L EZH2 GAPDH KDM6B TET1 TET2 TET3
